Source: Rummagene, which extracts columns of genes from supplementary tables. Genes are given as human symbols even where the study used another organism, and not in the table's order.

Genes (67): BCL2L11, BIRC3, BMF, CARD8, CCL20, CDK6, CEACAM1, CXCL1, CXCL3, CYBA, DUSP10, EDIL3, EPB41L5, ERN1, FUT8, GCLC, GCLM, GPX7, HAS2, HSPH1, ICAM1, IFNAR2, IL1A, IL1B, INHBA, IRF4, ITGA2, ITGA4, ITGA6, ITM2C, LILRB1, LRRK2, MDK, MEGF10, MSRB2, MZB1, NEDD9, NPNT, PDGFD, PLAUR, POU2AF1, POU2F2, PRDM1, PRR5L, PTPN22, PTPRJ, PTPRU, RAC2, RHOH, RIN2, RUNX1, SCIMP, SERPINB9, SERPINE1, SIRPA, SKIL, SLC7A11, SOCS3, STK10, TFRC, TGFB2, TNFRSF13B, TNFRSF21, TNFSF10, TP53INP1, WNT5A, XBP1
Column: JRE-57-594-s002.xlsx-network_node_edge-Target
Caption: between circRNA and mRNA expression levels. Details of circRNA‐miRNA‐mRNA networks were presented in Table **S3**  Table S3  Click here for additional data file

Genes (62): APLF, ARHGEF28, ATXN7, BANP, BARD1, BTBD10, CAPRIN1, CCDC7, CCSER2, CCT2, CEP192, CSNK1G1, DHTKD1, DNAJC3, DROSHA, EIF4G3, EPHA2, ERBIN, ERCC6L2, ERO1A, FAM120A, FAM185A, FBXW4, GOLGA1, IFI16, KMT2E, KPNA1, LARP1B, LARP4, MAML2, MCCC1, MED4, MINDY3, MYO9B, NCOR1, NRIP1, NUP42, PAPOLA, PDK1, PHF20, PSD3, PTP4A2, RAD23B, RAD54L2, RASA2, RNF13, RREB1, SIPA1L3, SLC15A4, SMARCA5, SNX25, TBC1D31, TMEM181, TTC13, TUT4, TXNDC11, VCL, XPO1, ZBTB11, ZBTB8A, ZDBF2, ZMYM2
Column: JRE-57-594-s004.docx-0-Gene_Name
Caption: healthy ones (Figure 1B). A total of 70 circRNAs were significantly differentially regulated (Table **S2**)  Table S2  Click here for additional data file

Paper: PMC9325354
